Source: Rummagene, which extracts columns of genes from supplementary tables. Genes are given as human symbols even where the study used another organism, and not in the table's order.

Genes (15): ACTB CASP1 CCL2 CCL5 CXCL10 CXCL11 CXCL9 FOXP3 HPRT1 IL10 IL18 IL2 IL6 NLRP3 OAS1
Column: fcimb-12-834888.nxml--Unnamed_0
Caption: a final primer and probe concentration of 0.4 µM and 0.25 µM, respectively ( **Table 1**)  Sequences for forward and reverse primers and probes used for mRNA expressionJEV 3’NTRReference genesACTBGADPHHPRT1Targets of interestIFNαIFNβIFNγTNFαIL1αIL1βIL2IL6IL10IL18FOXP3CCL2CCL5CXCL9CXCL10CXCL11OAS1CASP1NLRP3

Paper: PMC8908958
